Source: Rummagene, which extracts columns of genes from supplementary tables. Genes are given as human symbols even where the study used another organism, and not in the table's order.

Genes (11): CCL19, CCL2, CCL23, CCL25, CCL3, CCL8, CX3CL1, CXCL11, CXCL13, CXCL6, CXCL9
Column: media-1.pdf-7-Reagent

Paper: PMC10802382
